Gene lists read by software from the paper's tables and supplementary files (Rummagene). Names were converted to human gene symbols, whatever the organism studied; row order is not kept.

Genes (1358): PSMD11, VIPR2, ESM1, LTBP4, IL21R, SHC2, FAM3D, APOM, SSTR2, MICB, IL15RA, MX1, APLN, HCK, BLNK, BMPR1B, BTC, FABP6, EBI3, TNFSF12, PSMD8, IL13RA1, IL3, CD48, VEGFA, DES, IL4, APOBEC3H, LMBR1, APLNR, GCG, S1PR2, PSMD5, LMBR1L, IFNA10, PPP3R2, SOD1, SEMA6B, LEPR, TCF7L2, IL17D, ZC3HAV1, SHC3, PSME2, TMSB15A, IL10RB, FURIN, TNFSF13B, ANGPTL4, CD79B, AGT, TNFRSF4, NFYA, DEFB128, THPO, S100A7, HLA-DQB1, AZU1, NFATC3, PTPRC, NFYC, R3HDML, POMC, IL36G, CSF2, GPR17, EPGN, IL17RE, IRF1, CCN1, IFNA17, NRAS, UCN, DEFB131A, CXCL8, LCK, KIR2DL3, SDC4, IGH, HMOX1, TNFSF9, PTGER2, IL6, CCL27, BPHL, BMP5, CCL15, IL12A, SEMA4F, F2RL1, APOBEC3C, PLXNA3, SRC, TNFRSF1A, CCL28, CCRL2, PLTP, DEFB110, JAG1, CMTM4, HBEGF, IRF9, PAK5, TRAF3, LCNL1, TNFRSF13C, PTN, CSF1, CDC42, AGER, HSPA1L, HLA-G, NR5A1, GALR3, PLXNA2, IFNA14, EPPIN, VIPR1, REG1A, GPHA2, TYROBP, CBLB, EDNRB, IL27RA, PENK, UCN2, KNG1, TNFAIP3, SORT1, KIR2DL2, MSTN, VEGFB, IL6R, FPR1, FABP4, VIP, RAC3, IFNK, TNFRSF25, IFNA7, HTR3E, AMBN, NOS2, PDF, SSTR1, PMCH, APOBEC3A, OXTR, FGF1, TACR1, PPP3CC, THRA, DEFB123, HLA-DRA, MTNR1B, ESR1, CYLD, EGFR, LEP, TAPBP, FCER1G, TNFRSF9, FGF13, PPP3CA, SECTM1, SLC10A2, TRPC4AP, BMP2, FLT4, BMP7, SEMA4C, LTBP2, TGFBR3, NGFR, CXCR5, SEMA3C, TGFA, SERPINA3, CCR5, LTB4R, PROK2, MDK, OXT, CCL3, VDR, TAFA2, HGF, CST4, INHBE, DEFB108B, RBP5, PDYN, CCL2, IL2, FGF12, MC1R, IL1B, BCL3, ARRB1, TLR8, HNF4G, GHRH, RETN, NR2F1, FSHB, CTSS, THRB, IL10RA, TNFRSF12A, RXFP3, CGB1, HTR3A, PTX3, RXRG, PPBP, TNFRSF21, INSL6, VGF, IL13RA2, CD4, HTN3, LANCL1, RBP2, LCN6, S100A7A, SPP1, CD86, RELB, ACKR1, RXRB, SERPIND1, IFNG, INS, TLR1, TNFRSF18, A2M, PGR, GSK3B, CD3E, FCGR3A, OGN, GDF6, IKBKE, LEAP2, IFNA4, IL25, OSMR, PLXNA4, TSLP, SYK, NR6A1, S100A11, STING1, HLA-DPB1, HSPA8, ULBP2, FGFR3, CD1A, DEFB112, NR2F6, NRP1, PSMD6, IL17RD, FGF7, IFNL2, PLAUR, DEFB113, CMTM8, NFATC1, GRN, MSR1, TAPBPL, AREG, PAK6, HLA-DMB, CD1B, ACTG1, WNT5A, SEMA4G, IL17B, ANGPTL1, HDGFL3, NR1H3, NFATC4, NR3C2, PIK3R1, MUC5AC, CMTM6, EDN2, C5AR2, SAA2, SLC11A1, PTGDS, TKFC, MAPK3, PTPN11, IFNL1, RFXANK, IGF2, IL17RC, NOD2, SLURP1, IL1RAP, PCSK2, CCL24, GKN1, HLA-E, S100A10, INSL3, NFYB, IL38, GRAP2, FABP3, NR1D1, NR3C1, BPIFB3, IL36A, CETP, LCP2, IL17A, IFNL3, IL6ST, INS-IGF2, MMP12, TNFSF18, GALR2, IL16, AVP, IL26, IL1RN, SLIT2, MYDGF, EDNRA, FGF10, SEMA3B, IFNGR1, FGF5, IFNAR1, SLIT1, DEFA4, CRABP2, SEMA6C, GDF15, ITGAL, BMP6, SEMA3G, LGR5, NOX1, NTF4, LTF, CCR9, SLC29A3, STC1, SCTR, GNRHR, COLEC12, PLAU, SH2D1B, ICAM1, CTSB, ANGPTL2, CXCR4, CMTM7, FGA, BACH2, GPHB5, FGF14, JUND, KIR3DL1, NR4A2, CSHL1, IL34, FGFR1, HRG, RORB, LRSAM1, CRH, CLEC4M, IFNA5, PIK3R2, INSL5, S100A16, IFNA2, INHBC, SEMA3E, DEFB132, NCK2, AEN, RABEP2, CCL3L1, ANGPT4, BRD8, FASLG, SDC2, EPOR, NEDD4, ORM1, PSMC2, GDF10, DDX17, GAST, GHRHR, CXCL2, LTBP3, CTSL, C5, CX3CL1, TMSB15B, MPL, CHIT1, BMPR2, PTH1R, TAFA4, FGFRL1, NDP, CSF3, GNLY, CD40LG, NR2C1, FABP12, S100A8, IL36B, PF4V1, PIK3CG, IL13, PGLYRP1, TPM2, CHGB, VEGFD, NR0B1, CRLF2, FGF17, APOBEC3G, PPARD, QRFP, HLA-DMA, NAMPT, IL1A, IL18R1, PTGDR, APOBEC3F, AIMP1, IL27, LCN1, HSPA5, PSMD7, TNFSF11, TXK, LCN10, DEFB105A, IL12RB2, FPR2, SLC22A17, FGFR2, TMPRSS6, MBL2, DEFB130A, RXFP2, KLRK1, MIF, ELN, DUOX2, DEFB104B, IL37, XCL1, TRHR, CCL11, NENF, NODAL, NPR3, PTHLH, NPPA, CD3D, KIR2DS5, TAP1, MASP1, AGTR1, NLRX1, SFTPA2, HJV, JUN, GRB2, DEFB125, PGLYRP2, CRIPTO3, BMP3, NRTN, CYSLTR1, RETNLB, LYZ, DEFA6, B2M, IL17C, NRG1, PSMB8, PSME3, DEFB134, DEFB119, CALR, OAS1, NPY, HLA-DRB4, IL18RAP, NGF, ACVR2A, KLRC2, PIK3R3, IL23R, CARD11, SEMA5B, LRP1, VAV3, CXCR3, RXRA, DEFB106A, FGF22, MAVS, VEGFC, LHB, PLXNB2, BCL10, CALCR, ENG, BPIFB2, PRKCG, ANGPTL3, PPP4C, IL20RB, VCAM1, CCN2, SHC1, TNFRSF10B, MET, IL22RA1, PTH, PROK1, SLC40A1, NR2F2, ITGB2, CSF2RB, PROCR, CALCB, PAK1, PAK3, TNFSF14, FGF6, WFDC2, IKBKB, IL33R, S100A13, PRLHR, NMBR, GLP2R, CCL20, S100Z, CXCL12, CGA, HFE, PSMD4, DEFB127, ANGPT1, MALT1, MAPK8, DEFB4B, OASL, IL31, PGC, CCR1, GHR, LTA, FGFR4, TNFRSF13B, GRK2, PDK1, CXCL11, CD14, NFKB1, LCN15, NRG3, MASP2, TAFA3, SCG2, PDCD1, PLXNB3, FABP7, IL33, NR2E3, ADAR, GBP2, ACVR1C, STAB2, GHRL, NPR1, PSMD13, NR1I2, EED, LAT, TEC, TNFRSF10D, S100A6, CXCL10, RAC1, TAFA1, RNASE7, NRP2, PSMC1, REG3G, ACVRL1, DEFB103B, ESR2, HLA-A, UTS2, NDRG1, CSH1, PSMD2, IL17RA, CD28, IL10, GMFG, IL24, CLCF1, TIE1, BECN1, CSH2, F2R, DMBT1, HNF4A, GMFB, NFKBIZ, CD8B, MX2, ILK, CD8A, MR1, AKT3, ACVR2B, DAXX, RORA, INSR, JAK2, CCL21, IFNA13, ADA2, GPER1, NOD1, TNFRSF11A, HMGB1, GNAI1, HSP90AB1, FCGR3B, CBL, OGFR, GAL, CSF1R, RAF1, IGK, SOS1, TEK, STC2, AGRP, GH2, RNASE3, BPIFC, DEFB106B, SEMA5A, PSMC4, IRF7, CXCL3, LILRB3, CCL18, EIF2AK2, CCR6, DCK, CRIM1, MPO, PRKCB, CD320, CD79A, DEFB129, EGF, LGMN, RFXAP, FGF18, BRAF, PF4, RBP1, IL9, FCGRT, ITK, PDGFRB, PMP2, PPP3CB, IREB2, LACRT, SEMG1, IL20, RAET1E, NR1H4, HTR3D, UCN3, APOH, PLXND1, SH3BP2, PTPN6, CCL26, UBR1, SAA1, KIR2DS1, AQP9, MCHR2, PGLYRP3, FAS, FAM3C, OBP2A, CCL23, IRF5, IL4R, CR2, CRP, CALCA, NR5A2, IL2RG, ECPAS, PSPN, HLA-DOB, PRKCA, EPO, ANOS1, AMELX, ADM2, GDF11, CMTM3, LTBR, SOCS3, TMSB10, CHUK, FGF9, IL1R1, CMTM2, HTN1, S100A3, APOD, MC2R, HLA-C, SSTR5, LTBP1, IDO1, SLPI, RXFP1, ADRM1, PIK3CD, NR0B2, IL22RA2, IL36R, TK2, TBK1, AMH, TNFRSF19, TG, TPT1, AVPR2, AKT1, RLN1, NPPC, LTB4R2, PSMD14, NR4A1, SBDS, PCSK1, SEMA6D, NUDT6, CER1, PDGFRA, NTS, CCL4L1, CCR3, PIK3CB, LCN9, MAPK1, HLA-B, PSMC3, GFAP, SCGB3A1, CCL25, BMP1, PIK3R5, GDF9, CCL4L2, CNTFR, TNFSF13, BPIFA3, IFNA1, CRABP1, HLA-DPA1, PTH2R, CD244, MCHR1, KCNH2, TLR2, CD1C, IL2RA, PTGFR, LCN12, PGF, CD1E, DEFA5, BPIFA1, CD1D, FGF21, ULBP1, PGLYRP4, DKK1, FGF2, RORC, MAPT, TSHB, NPFF, IL9R, CCL8, RABEP1, KLRD1, FGF19, IL15, DEFB126, NCR1, CAT, S100A9, BMP8B, SCT, TNFSF10, NFKBIE, PSMC5, CMA1, TFRC, CD247, HSP90AA1, CD70, IFNW1, SP1, FAM3B, SPAG11B, ACTA1, TYMP, CXCR6, CD22, GALP, FYN, INHBA, TSHR, DEFB116, LIFR, PDIA3, CDNF, ZAP70, IL22, OBP2B, CD209, CCL3L3, S100G, TAP2, BPIFB1, SYTL1, PI15, KIR2DS3, RARG, PRTN3, ALB, IL7, BDNF, SHC4, ADM, UBXN1, SEMA7A, RLN3, IL5RA, KIR3DL3, ELANE, IL23A, ACVR1B, PI3, FLT3, HLA-DRB5, HSPA1B, VTN, HLA-DRB3, ITGAV, TGFB1, GPR32, CCL13, IGL, NR1H2, MUC4, ADCYAP1R1, IFNA6, AZGP1, FABP9, PRLR, IL1R2, PTAFR, IFNAR2, IFIH1, PLA2G2A, IFNA16, SKIC2, IL17RB, PTGER3, IL20RA, HTR3C, HTR1A, ACO1, RAET1L, RLN2, HSPA6, IL7R, PDIA2, FGF8, PPY, PSMD10, NOX3, PPIA, TNFRSF17, SEMA3A, PDGFB, GDF1, RAC2, PLXNB1, ESRRA, FABP5, PPP3R1, TGFB3, CREB1, IL36RN, FGF16, FGF3, CORT, RIGI, TNFSF15, CIITA, LGR4, IL21, CTSE, TGFB2, CBLC, C3, BPIFB4, SOS2, KIR2DL4, SEMA4A, PTK2B, CCL16, DEFB105B, CXCL5, NR2C2, GPR33, LYN, ULBP3, SEMA4D, GUCA2A, KRAS, PRKCQ, UTS2B, TNFRSF6B, CMTM5, S100A1, CGB8, OPRD1, LEFTY1, GDF7, HAMP, TNFRSF8, LOC102723407, CD3G, DEFB115, THBS1, GRP, RASGRP1, STAT3, DEFB114, TNFRSF1B, NRG2, IRF3, ISG20, IL2RB, BMP4, RHOA, CCL19, NOS1, HSPA1A, CRLF1, RNASE2, GDF3, NR1D2, AP3B1, EDN1, IFNA21, RBP4, FGF11, PTGER4, NRG4, FCGR2B, FOS, FGF20, NCK1, OSM, KL, CDH1, LBP, PRDX2, VAV1, TCHHL1, CMKLR1, MAP3K8, INPP5D, SFTPA1, RASGRP3, CSPG5, IFNE, FLT1, NR4A3, GDF5, ADIPOQ, ADRB1, DEFB107B, KLKB1, MMP9, HTR3B, GIP, ROBO3, PTGDR2, OLR1, CDK4, LCN2, TNFRSF14, COLEC10, SDC1, SDC3, CXCR2, HSPA2, PNOC, TNF, LPA, RFX5, ABCC4, RARB, S100A2, NR1I3, CLDN4, NCR2, CD72, TXLNA, SEMA4B, GH1, KIR2DS4, ZYX, AGTR2, NOX5, TNFRSF11B, BMP15, CGB7, ADIPOR2, DEFB103A, FGR, CX3CR1, HLA-F, IL12RB1, NMB, TFR2, AHNAK, NFAT5, ISG20L2, RBP7, ACKR3, IFITM1, EREG, KIR2DL1, ARAF, PTK2, PAEP, GNRH2, PLAAT4, NFKBIA, LIF, CTLA4, TLR3, NPPB, CCL14, CAMP, C5AR1, ARG2, DEFB118, CXCL16, CCL5, CRHR1, PTGS2, IGF1R, IAPP, PPARA, MLN, CKLF, IL11RA, ESRRG, HLA-DOA, GPI, PRDX1, TUBB3, TNFRSF10A, AR, BST2, PYY, PRL, PDGFA, CXCL6, PLXNA1, KIR2DL5A, CCL17, IL19, CCR10, ESRRB, LTB, IL18, RAET1G, CCL7, ICOS, GIPR, TAFA5, ZC3HAV1L, AMHR2, FGF23, TRIM22, CELA1, LCN8, DEFB107A, SEMG2, PDGFD, PRLH, PLXNC1, DEFB124, MAPK14, JAK1, TRIM5, TNFSF4, IFI30, ERAP1, IL31RA, TLR7, ISG15, BMP10, IL12B, FLT3LG, IL11, DEFA1, S100A14, MARCO, GCGR, BPI, TAC1, TGFBR1, DCD, SST, EDN3, MLNR, CASP3, MC3R, MAP2K2, TNFRSF10C, KITLG, CCK, CSF2RA, VAV2, S100A12, CCL4, IKBKG, ANXA6, IGF2R, PSMD1, AKT2, BID, FSHR, CXCL1, CXCL13, FGF4, CCL22, PAK2, PTGER1, ORM2, STAT1, C3AR1, CD19, LECT2, BTK, GREM2, TRH, CXCL9, FCN2, TANK, ADIPOR1, OPRL1, SPAG11A, IGF1, ERAP2, HSPA4, GDNF, CHGA, S100A5, S100B, PROC, KIR3DL2, FABP2, SH2D1A, CYSLTR2, ROBO2, CCR7, IL17F, CXCL17, SEMA3D, PRF1, IFNA8, LIMS1, TYK2, NEO1, S100P, CCR4, CD74, DLL4, HDGF, IFNLR1, CSK, MANF, TINAGL1, TOR2A, NFATC2, RARA, OSGIN1, ICAM2, INHBB, MC4R, HLA-DQA2, AVPR1B, HDAC1, CGB5, DHX58, CXCL14, CYBB, GDF2, DEFA3, TMSB4X, MAP3K14, BPIFB6, OPRK1, JAG2, ADRB2, GZMB, PTH2, DEFB121, SFTPD, BIRC5, HLA-DRB1, WFIKKN1, DUOX1, PLSCR1, CLEC11A, BMP8A, CCR8, HRAS, NCR3, CRHR2, CRLF3, CTF1, KLRC1, LHCGR, CMTM1, GHSR, CACYBP, CSF3R, TMSB4Y, PDGFRL, ARTN, PDGFC, TNFSF8, DEFB136, C8G, KLRC3, CTSG, NOX4, PLCG2, CHP2, IL5, LGR6, CD81, TNC, RNASEL, CSRP1, CD40, GREM1, MAP2K1, IFNB1, TRIM27, CNTF, NR2E1, PML, LALBA, CALCRL, ANGPTL6, PLCG1, CANX, NFKBIB, RELA, SPINK5, RSAD2, PAK4, XCL2, OPRM1, CGB2, SEMA6A, FIGNL2, KLRC4, PPARG, CCL1, TLR4, DEFB104A, ANGPTL7, MICA, PIK3CA, DEFB1, HCST, IL3RA, ROBO1, XCR1, ECD, NTF3, IFNGR2, UMODL1, ELAVL1, IL32, AVPR1A, ANGPTL5, PSME1, OSTN, SEMA3F, MIA, BMPR1A, PSMC6, BPIFA2, LEFTY2, SOCS1, KDR, HLA-DQA1, PSMD3, INHA, TGFBR2, UNC93B1, MTNR1A, PGRMC2, INSL4, S1PR1, GNRH1, GLP1R, VIM
Column: 42003_2026_10232_MOESM3_ESM.xlsx-Fig_1E-immune

Paper: PMC13376765
